Paper: PMC11796117
Source: Rummagene, which extracts columns of genes from supplementary tables. Genes are given as human symbols even where the study used another organism, and not in the table's order.

Column: 40104_2025_1153_MOESM1_ESM.xlsx-B-Unnamed_1
Genes (18): EYA3 SAMD8 DOCK4 GIGYF2 FBN1 PSMC6 STXBP3 HSPG2 NUCKS1 DYSF EPB41L2 CAT CEP63 AOX1 ANKRD17 HNRNPM CANX KDM5B
